Source: Rummagene, which extracts columns of genes from supplementary tables. Genes are given as human symbols even where the study used another organism, and not in the table's order.

Genes (14): CCL2 CHUK CXCL8 GAPDH HIF1A IKBKB IL6 MYC NFKB1 NFKBIA SMAD3 SP1 STAT3 TNF
Column: 41598_2024_80101_MOESM1_ESM.docx-0-Gene_symbol

Paper: PMC11612164
